Source: Rummagene, which extracts columns of genes from supplementary tables. Genes are given as human symbols even where the study used another organism, and not in the table's order.

Genes (6): CHD3, HDAC3, HDAC9, LYPLA1, LYPLAL1, SIRT5
Column: 11658_2023_517_MOESM1_ESM.xlsx-Supplementary_Table_1-Correlation_analysis
Caption: We analyzed the data of control and degenerative NP samples from the GSE5608**1**  Additional file 1. Correlation analysis of the six deacetylation genes, CHD3, HDAC9, LYPLA1, HDAC3, LYPLAL1 and SIRT5 with the DEGs from the GSE56081 dataset

Paper: PMC10717711
